Paper: PMC12363384 (part 18 of 22)
Gene lists read by software from the paper's tables and supplementary files (Rummagene). Names were converted to human gene symbols, whatever the organism studied; row order is not kept.

Column: FSB2-39-e70951-s009.xlsx-DS5_12-Unnamed_4
Genes (2412): AAK1, AAMP, ABCA1, ABCA3, ABCB11, ABCB6, ABCC1, ABCC2, ABCC3, ABCC5, ABCC6, ABCG2, ABCG4, ABCG5, ABHD12, ABHD17A, ABHD17B, ABHD17C, ABHD2, ABHD6, ABL1, ABL2, ABTB1, ACHE, ACKR3, ACP3, ACRV1, ACSL3, ACSL4, ACTB, ACTG1, ACTN1, ACTN2, ACTN3, ACTN4, ACVR1, ACVR1B, ACVR2A, ACVR2B, ACVRL1, ADA, ADAM10, ADAM17, ADAM28, ADAM9, ADAP1, ADAP2, ADCY2, ADCY3, ADCY6, ADCY7, ADCY9, ADD1, ADD2, ADD3, ADGRA2, ADGRA3, ADGRD1, ADGRE5, ADGRF1, ADGRF5, ADGRG1, ADGRG2, ADGRG6, ADGRL2, ADGRL3, ADI1, ADIPOR1, ADIPOR2, ADK, ADORA2A, ADORA2B, ADRA2A, ADRB3, AFAP1L2, AFDN, AGER, AGRN, AGTRAP, AHNAK, AHSG, AIF1, AIFM2, AIP, AJM1, AJUBA, AKAP10, AKAP11, AKAP12, AKAP9, AKR1A1, AKT1, AKTIP, ALCAM, ALDH3B1, ALKAL2, ALOX12, ALPL, AMER1, AMHR2, AMIGO1, AMIGO2, AMN, AMOT, AMOTL1, AMOTL2, ANK3, ANKH, ANKRD13A, ANKRD13B, ANKRD13D, ANKRD27, ANO1, ANO10, ANO3, ANO6, ANO8, ANO9, ANP32E, ANPEP, ANTXR2, ANXA1, ANXA11, ANXA2, ANXA3, ANXA4, ANXA5, ANXA6, ANXA7, ANXA9, AOC2, AP2A1, AP2A2, AP2M1, AP2S1, APBA3, APC, APCDD1, APH1A, APH1B, APLP1, APOE, APP, APPL1, APPL2, AQP1, AQP11, AQP3, AQP8, ARAP1, ARC, ARF1, ARF3, ARF4, ARF5, ARF6, ARFGAP2, ARHGAP10, ARHGAP12, ARHGAP17, ARHGAP18, ARHGAP19, ARHGAP21, ARHGAP25, ARHGAP27, ARHGAP33, ARHGAP35, ARHGAP44, ARHGAP45, ARHGDIA, ARHGEF11, ARHGEF18, ARHGEF2, ARHGEF25, ARHGEF39, ARHGEF40, ARHGEF5, ARHGEF7, ARID1B, ARID2, ARID4A, ARL13A, ARL13B, ARL14EP, ARL2, ARL4A, ARL4D, ARL6, ARL6IP5, ARPC1A, ARRB1, ARRB2, ARRDC1, ARRDC2, ARRDC3, ARRDC4, ARVCF, ASAP2, ASPSCR1, ATAD1, ATF4, ATP10A, ATP10B, ATP10D, ATP11A, ATP11B, ATP11C, ATP12A, ATP1A1, ATP1B1, ATP1B2, ATP1B3, ATP23, ATP2B1, ATP2B4, ATP2C1, ATP2C2, ATP5F1A, ATP5F1B, ATP5PO, ATP6AP2, ATP6V0A1, ATP6V0A2, ATP6V0A4, ATP6V0D1, ATP6V0D2, ATP6V1A, ATP6V1B1, ATP6V1B2, ATP6V1C1, ATP6V1E1, ATP6V1G1, ATP7A, ATP7B, ATP8A1, ATP8B1, ATP8B2, ATP9A, ATP9B, ATXN10, AURKA, AXIN1, AXIN2, AXL, AZGP1, B2M, BACE1, BACE2, BAG4, BAIAP2L2, BAIAP3, BAMBI, BASP1, BBS1, BBS2, BBS4, BBS9, BCAM, BCAP31, BCAR1, BCL10, BCL3, BCORL1, BCR, BEST2, BFSP1, BICD2, BIN1, BIN2, BIRC2, BMPR1A, BMPR1B, BMPR2, BRAF, BRCA1, BRPF1, BSG, C1QBP, C1QTNF1, C1QTNF5, C2CD2L, C2CD5, C9, CA11, CA12, CA14, CA2, CA4, CA9, CABP1, CABP2, CABP7, CACHD1, CACNA1H, CACNA1S, CACNA2D2, CACNA2D3, CACNB1, CACNB3, CACNG4, CACNG7, CADM1, CADM3, CALCRL, CALD1, CALR, CAMK2D, CAP1, CAPN1, CAPN2, CAPNS1, CARD10, CARD11, CARMIL1, CARMIL2, CASK, CASP3, CASP8, CATSPER2, CATSPERB, CATSPERD, CATSPERG, CATSPERH, CAV1, CAV2, CAVIN1, CAVIN3, CAVIN4, CBARP, CBL, CBLC, CC2D1A, CCDC25, CCDC8, CCKBR, CCNT2, CCNY, CCNYL1, CCR10, CCR4, CD109, CD14, CD151, CD164, CD19, CD24, CD244, CD247, CD276, CD2AP, CD320, CD37, CD38, CD3D, CD40, CD44, CD46, CD47, CD5, CD59, CD63, CD68, CD74, CD81, CD82, CD83, CD8A, CD9, CD99, CD99L2, CDAN1, CDC42, CDC42EP1, CDC42EP2, CDC42EP3, CDC42EP4, CDC42EP5, CDC42SE1, CDC42SE2, CDC50A, CDC50B, CDCA4, CDH1, CDH17, CDH2, CDH24, CDH26, CDH3, CDH4, CDH5, CDHR4, CDHR5, CDK14, CDK16, CDK5, CDK5R1, CDK5R2, CDK7, CEACAM1, CELSR1, CELSR3, CEMIP, CEMIP2, CEP295, CERK, CFAP126, CFAP157, CFAP410, CFAP418, CFL1, CFLAR, CGAS, CHD1L, CHIC2, CHMP1A, CHMP2A, CHMP3, CHMP4A, CHMP4B, CHMP4C, CHMP5, CHMP6, CHMP7, CHP1, CHP2, CHRDL1, CHRM4, CHRNA3, CHRNA5, CHRNB1, CIB1, CIB2, CIP2A, CISH, CIZ1, CKAP4, CKAP5, CKB, CLCN2, CLCN3, CLCN4, CLCN5, CLDN1, CLDN12, CLDN19, CLDN23, CLDN3, CLDN4, CLDN6, CLDN7, CLDN9, CLDND1, CLEC4E, CLIC1, CLIC3, CLIC4, CLIC5, CLINT1, CLIP3, CLN3, CLNS1A, CLPTM1, CLRN1, CLSTN1, CLSTN2, CLSTN3, CLTA, CLTB, CLTC, CLTRN, CNKSR2, CNNM2, CNNM3, CNNM4, CNOT12, CNOT2, CNR2, CNRIP1, CNST, CNTFR, COBL, COG3, COL6A2, COMMD4, COMT, COPB1, COPRS, CORO1B, CORO1C, CPEB3, CPNE1, CPNE2, CPNE3, CPNE5, CPPED1, CPT1C, CPTP, CRB2, CRB3, CRCP, CRK, CRKL, CRLF3, CROCC, CRTC1, CSDE1, CSF2RA, CSK, CSNK1D, CSNK1G1, CSNK1G2, CSNK1G3, CSPG5, CST6, CSTA, CTNNA1, CTNNB1, CTNND1, CTSB, CTSF, CTSK, CTSL, CTTN, CUL3, CXADR, CXCR4, CXCR5, CYBA, CYBB, CYBRD1, CYLD, CYSRT1, CYTH2, DAB2, DAB2IP, DAG1, DAGLA, DAGLB, DAPK1, DAPP1, DBNL, DCBLD1, DCBLD2, DCHS1, DCTN3, DCUN1D3, DDN, DDR1, DDX3X, DDX50, DENND4C, DEPTOR, DES, DGKA, DGKD, DGKH, DGKK, DGKZ, DIABLO, DIAPH3, DIRAS2, DIS3L, DKK1, DLC1, DLG1, DLG3, DLG4, DLL1, DLL3, DLL4, DMPK, DMTN, DNAAF4, DNAJA3, DNAJB4, DNAJC1, DNAJC5, DNAJC9, DNER, DNM2, DNM3, DOCK1, DOCK4, DOCK5, DOCK8, DPEP1, DPEP3, DPP4, DRAM2, DRC4, DRD4, DSC2, DSG2, DSG3, DSP, DSTYK, DTNB, DTNBP1, DUOX1, DUOXA1, DUSP15, DUSP22, DVL1, DVL2, DXO, DYSF, ECE1, ECE2, ECSCR, ECT2, EDNRB, EEF1A1, EEF2, EEPD1, EFCAB7, EFNA1, EFNA2, EFNA3, EFNA4, EFNA5, EFNB1, EFNB2, EFNB3, EFR3A, EFR3B, EFS, EGFR, EHBP1, EHD1, EHD2, EHD4, EIF4A1, EIF5, ELAPOR1, ELAPOR2, ELFN2, EMILIN1, EMP1, EMP2, ENAH, ENG, ENHO, ENO1, ENO2, ENO3, ENOX1, ENOX2, ENPEP, ENPP1, ENPP3, ENPP4, ENTPD1, ENTPD2, ENTPD3, ENTPD6, ENTPD8, EPB41, EPB41L1, EPB41L2, EPB41L3, EPB41L4B, EPB41L5, EPCAM, EPHA1, EPHA10, EPHA2, EPHA4, EPHB3, EPHB4, EPHB6, EPN1, EPN2, EPN3, EPPK1, EPRS1, EPS15, EPS15L1, EPS8, EPS8L2, EPS8L3, EQTN, ERAS, ERBB2, ERBB3, ERBIN, ERRFI1, ESAM, ESYT1, ESYT2, ESYT3, EVPL, EXO1, EXOC1, EXOC4, EXTL3, EZR, F11R, F2, F2R, F2RL1, F2RL2, FADD, FAM120A, FAM168B, FAM171A1, FAM174B, FAM174C, FANCG, FARP1, FAS, FASLG, FASN, FAT1, FBP2, FCER1G, FCER2, FCGR1A, FCGR2A, FCGRT, FCHO2, FCRL1, FER, FES, FFAR4, FGB, FGD5, FGF10, FGF13, FGFR1, FGFR2, FGFR3, FGFR4, FGFRL1, FGG, FGR, FHIT, FKBP1A, FKRP, FLCN, FLNA, FLNC, FLOT1, FLOT2, FLRT3, FLT1, FLT3, FLVCR1, FLVCR2, FMNL3, FMR1, FN1, FNBP1, FNBP1L, FNDC4, FNDC5, FNTA, FOLR1, FRK, FRMD1, FRMD6, FRMD8, FRS2, FSCN1, FTO, FURIN, FXYD1, FXYD5, FXYD6, FYB1, FYB2, FYN, FZD1, FZD10, FZD2, FZD3, FZD5, FZD6, FZD7, FZD8, FZD9, G6PD, GAB2, GABARAP, GABBR1, GABRB2, GABRD, GABRP, GALR2, GAPDH, GAPVD1, GAS1, GAS7, GCA, GCGR, GDE1, GDPD2, GDPD5, GEM, GFI1B, GFRA2, GFRA3, GGT1, GGT5, GGT7, GHR, GHSR, GIPC1, GIPC2, GJA1, GJA5, GJA9, GJB1, GJB2, GJB3, GJB4, GJB5, GJB6, GJC1, GLDN, GLP2R, GLRB, GLUL, GM2A, GMIP, GNA11, GNA12, GNA13, GNA14, GNA15, GNAI1, GNAI2, GNAI3, GNAL, GNAQ, GNAS, GNAT1, GNAT2, GNAZ, GNB1, GNB2, GNB4, GNB5, GNG10, GNG11, GNG12, GNG2, GNG3, GNG4, GNG5, GNG7, GOT2, GP2, GPA33, GPAM, GPBAR1, GPC1, GPC3, GPC4, GPHN, GPI, GPM6B, GPR143, GPR146, GPR156, GPR157, GPR160, GPR161, GPR176, GPR183, GPR19, GPR25, GPR27, GPR3, GPR34, GPR39, GPR4, GPR52, GPR83, GPRC5A, GPRC5B, GPRC5C, GPRIN1, GPRIN2, GPSM1, GPSM2, GRAMD1A, GRAMD1C, GRAMD2A, GRAP, GRB2, GRB7, GRID2, GRIN2B, GRIN2C, GRIN2D, GRIN3B, GRK2, GRK4, GRK5, GRM4, GRN, GRTP1, GSDMB, GSDMC, GSDME, GSK3B, GSN, GSR, GUCY2C, H2BC11, HARBI1, HAS3, HAUS7, HAX1, HBEGF, HCK, HCLS1, HCN2, HCN4, HCRTR1, HDAC11, HDAC3, HDAC6, HEG1, HEPACAM, HERC2, HFE, HHIP, HIC2, HIP1R, HIPK3, HMCN1, HMGB1, HMOX2, HOMER1, HOMER2, HOMER3, HPGD, HPN, HRAS, HS3ST3B1, HSD17B8, HSP90AA1, HSP90AB1, HSPA13, HSPA14, HSPA1A, HSPA1L, HSPA2, HSPA5, HSPA6, HSPA8, HSPB1, HTR2A, HTR7, HVCN1, HYAL2, HYAL3, HYCC1, HYCC2, ICAM1, ICAM3, ICAM5, ICOSLG, IDE, IFIT5, IFITM10, IFITM5, IFNAR1, IFNGR1, IFNGR2, IFNLR1, IGF1R, IGF2R, IGFLR1, IGSF9, IHH, IL10RA, IL10RB, IL11RA, IL13RA1, IL17RA, IL17RB, IL17RC, IL17RE, IL18R1, IL1R1, IL1RAP, IL20RA, IL20RB, IL2RG, IL33R, IL4I1, IL4R, IL6, IL6R, IL6ST, ILDR1, ILK, INPP5J, INPP5K, INPPL1, IQCE, IQGAP1, IQGAP3, IRAK1, IRAK2, IRAK3, IRAK4, IRS1, IRS2, ITFG1, ITGA10, ITGA2, ITGA2B, ITGA3, ITGA5, ITGA6, ITGA8, ITGAE, ITGAV, ITGB1, ITGB1BP1, ITGB2, ITGB3, ITGB4, ITGB5, ITGB6, ITGB7, ITIH4, ITM2B, ITM2C, ITPR1, ITPR2, ITPR3, ITPRID2, ITPRIP, ITSN1, ITSN2, JADE1, JAG1, JAG2, JAK1, JAK2, JAK3, JAM2, JAM3, JAML, JCAD, JMJD6, JPH1, JPH4, JUP, KANK1, KCMF1, KCNA4, KCNA6, KCNA7, KCNAB3, KCNB2, KCNC3, KCNC4, KCND1, KCND3, KCNE1, KCNE3, KCNG3, KCNH2, KCNH8, KCNIP2, KCNJ10, KCNJ11, KCNJ14, KCNK1, KCNK2, KCNK3, KCNK5, KCNK7, KCNMA1, KCNMB3, KCNMB4, KCNN1, KCNN4, KCTD12, KCTD7, KCTD8, KEL, KIAA0319L, KIF14, KIF18A, KIFAP3, KIRREL1, KIT, KITLG, KLC2, KLF9, KLHDC8B, KLHL41, KLHL7, KNTC1, KRAS, KREMEN1, KREMEN2, KRIT1, KRT10, KRT14, KRT16, KRT17, L1CAM, LAMP1, LAMP2, LANCL1, LANCL2, LAPTM4B, LAT, LAT2, LAX1, LCK, LCP1, LDLR, LDLRAD3, LDLRAP1, LGALS3, LGR4, LIMA1, LIMD1, LIMD2, LIMS1, LIMS2, LIN7B, LIN7C, LINGO1, LIPE, LIPH, LITAF, LLGL1, LLGL2, LMAN2, LMBR1, LMBR1L, LMBRD1, LNPEP, LNX2, LPAR1, LPAR2, LPAR3, LPAR6, LRATD2, LRCH4, LRFN1, LRFN3, LRFN4, LRP1, LRP10, LRP12, LRP2, LRP4, LRP6, LRP8, LRPAP1, LRRC24, LRRC3, LRRC38, LRRC4, LRRC45, LRRC8A, LRRC8B, LRRC8C, LRRC8D, LRRC8E, LRRK2, LSR, LTB4R, LTB4R2, LY6E, LY6G5B, LY6G6C, LYN, LYNX1, LYPD1, LYPD3, LYPD5, LYPD6, LYPD6B, LYPLA1, LYSMD3, LZTS2, MACF1, MADD, MAEA, MAGI1, MAGI3, MAGT1, MAL2, MANSC4, MAP1B, MAP2K2, MAP3K12, MAP3K7, MAPK1, MAPK3, MAPK8IP1, MAPKAP1, MAPRE1, MAPT, MARCHF2, MARCHF7, MARCKS, MARCKSL1, MARK2, MARK3, MARVELD2, MASTL, MATK, MBLAC2, MBP, MC1R, MCAM, MCC, MCOLN1, MCOLN3, MELK, MELTF, MERTK, MESD, MET, METAP2, MFAP3, MFAP3L, MFSD12, MFSD2A, MFSD2B, MFSD6, MIB2, MICAL3, MIEN1, MIGA2, MINPP1, MKLN1, MLKL, MME, MMGT1, MMP14, MMP2, MMP25, MNMIP1, MOG, MORF4L2, MOSMO, MPDZ, MPHOSPH8, MPIG6B, MPP1, MPP2, MPP3, MPP7, MPZL1, MPZL2, MPZL3, MRAP2, MRAS, MRC1, MRGPRX2, MRPL42, MRPL44, MS4A15, MS4A8, MSN, MST1R, MTCL1, MTFR1, MTM1, MTMR9, MTSS1, MTSS2, MTTP, MTUS1, MUC1, MUC13, MVB12B, MX1, MXRA8, MYADM, MYCBP2, MYD88, MYH10, MYH9, MYLK, MYO10, MYO1A, MYO1B, MYO1C, MYO1D, MYO1E, MYO1G, MYO6, MYO7A, MYOF, MYZAP, NAA35, NAALAD2, NAIF1, NAIP, NALF2, NAPA, NAPEPLD, NCEH1, NCF1, NCK1, NCKAP1, NCKAP1L, NCMAP, NCOA1, NCS1, NCSTN, NDC1, NDRG1, NECAP1, NECAP2, NECTIN1, NECTIN2, NECTIN3, NECTIN4, NEDD4, NEDD4L, NEDD9, NELFE, NEO1, NETO2, NEU1, NEU3, NEXN, NF1, NF2, NFE2L2, NFKBIA, NFX1, NGFR, NHERF1, NHERF2, NHERF4, NIBAN2, NINJ1, NIPA1, NIPA2, NISCH, NKAIN1, NKD1, NKD2, NLGN2, NLN, NLRX1, NME7, NMT1, NMT2, NOD1, NOS2, NOS3, NOSTRIN, NOTCH1, NOTCH2, NOTCH3, NOTCH4, NOX4, NOXA1, NPC1, NPR1, NPR2, NPR3, NPTN, NRAS, NRG2, NRN1, NRP1, NRP2, NRXN1, NT5E, NUBP1, NUBPL, NUMA1, NUMB, OCEL1, OCLN, OCRL, OGT, OLR1, ORAI1, ORAI2, ORAI3, OSBP, OSBPL1A, OSBPL2, OSBPL3, OSBPL6, OSBPL7, OSCP1, OSMR, OTOA, OTOP1, P2RX3, P2RX4, P2RX5, P2RY1, P2RY14, P2RY2, P2RY6, P4HB, PACC1, PACSIN2, PACSIN3, PAG1, PAGR1, PAK1, PALLD, PALM, PALM2AKAP2, PALS1, PALS2, PANX1, PANX2, PAQR8, PARD3, PARD3B, PARD6A, PARD6B, PARK7, PARM1, PARP14, PATJ, PCDH1, PCDHAC2, PCDHGC3, PDCD10, PDCD6IP, PDE2A, PDE4A, PDE4D, PDE6C, PDE6D, PDE6G, PDE9A, PDGFRA, PDGFRB, PDLIM4, PDPK1, PDPN, PDXP, PDZD11, PDZK1, PEAR1, PECAM1, PGAP6, PGM5, PGR, PHB1, PHB2, PHEX, PHF7, PHKA1, PHKA2, PHKB, PHLDA3, PHLDB1, PHLDB2, PHPT1, PI4K2A, PI4K2B, PI4KA, PICALM, PICK1, PIEZO1, PIEZO2, PIGN, PIGU, PIK3C2A, PIK3C2B, PIK3CA, PIK3CB, PIK3CD, PIK3IP1, PIP4K2A, PIP4K2B, PIP4K2C, PIP4P1, PIP4P2, PIP5K1A, PIP5K1B, PIP5K1C, PIRT, PJA2, PKD1L3, PKD2, PKD2L1, PKN1, PKN2, PKP1, PKP2, PKP3, PKP4, PLA2G6, PLA2R1, PLAUR, PLB1, PLCB4, PLCD1, PLCD3, PLCE1, PLCG1, PLCG2, PLD1, PLD2, PLD6, PLEC, PLEK2, PLEKHA1, PLEKHA2, PLEKHA4, PLEKHG5, PLEKHH2, PLEKHM3, PLEKHO1, PLGRKT, PLK4, PLPP1, PLPP2, PLPP3, PLPPR3, PLS1, PLSCR2, PLSCR3, PLSCR4, PLXNA1, PLXNA2, PLXNA3, PLXNB1, PLXNB2, PLXND1, PMEL, PMP22, PNISR, PNPLA2, PODXL, PODXL2, POLE, PON2, POU2F3, PPIL2, PPIP5K1, PPP1CA, PPP1CC, PPP1R12A, PPP1R13B, PPP1R16B, PPP1R9B, PPP2CA, PPP2R1A, PPP3CA, PPP3CB, PPP3R1, PPP4C, PRAME, PRC1, PRDX3, PREX1, PRKACA, PRKACB, PRKAR1A, PRKAR2A, PRKAR2B, PRKCA, PRKCE, PRKCG, PRKCH, PRKCI, PRKCQ, PRKD3, PRNP, PROKR1, PROKR2, PROM1, PRPH, PRR7, PRRC2A, PRRG2, PRRG4, PRSS8, PRTG, PRX, PSD, PSD2, PSD3, PSD4, PSEN1, PSEN2, PSENEN, PSKH1, PSTPIP2, PTCH1, PTCH2, PTEN, PTGFR, PTGIS, PTH1R, PTK2, PTK2B, PTK7, PTN, PTOV1, PTP4A1, PTP4A3, PTPN1, PTPN13, PTPN2, PTPN3, PTPN4, PTPN5, PTPN6, PTPRA, PTPRCAP, PTPRE, PTPRH, PTPRJ, PTPRM, PTPRN, PTPRR, PVR, PXK, QRICH1, RAB10, RAB11A, RAB11FIP2, RAB11FIP3, RAB11FIP4, RAB12, RAB13, RAB15, RAB17, RAB18, RAB20, RAB21, RAB22A, RAB23, RAB25, RAB26, RAB27A, RAB27B, RAB28, RAB35, RAB39A, RAB39B, RAB3A, RAB3GAP2, RAB40B, RAB4B, RAB5A, RAB5B, RAB5C, RAB8A, RAB8B, RAB9A, RABAC1, RAC1, RAC2, RAC3, RACGAP1, RACK1, RAET1G, RAF1, RALA, RALB, RALBP1, RALGAPA2, RALGDS, RALGPS1, RALGPS2, RAMP2, RANBP9, RANGRF, RAP1A, RAP1B, RAP2A, RAP2B, RAP2C, RAPGEF1, RAPGEF2, RAPGEF3, RAPGEF5, RAPGEF6, RAPGEFL1, RAPH1, RAPSN, RARA, RASA1, RASD1, RASGEF1A, RASGEF1B, RASGRF1, RASGRF2, RASGRP1, RASGRP2, RASGRP4, RASSF2, RASSF3, RCC2, RCCD1, RDX, RECK, RELL1, RELL2, RELT, REM1, REM2, REPS1, REPS2, RER1, RFFL, RFTN1, RGMB, RGS14, RGS2, RGS3, RGS9, RHBDF2, RHBG, RHEB, RHEBL1, RHEX, RHOA, RHOBTB1, RHOBTB2, RHOC, RHOD, RHOF, RHOG, RHOH, RHOQ, RHOU, RHOV, RHPN2, RIC8A, RIC8B, RIF1, RIGI, RILPL1, RIMS3, RIMS4, RIN1, RIPK1, RIPK2, RIPOR2, RIT1, RND1, RND2, RND3, RNF215, RNF31, RNF34, RNF43, RNH1, ROCK1, ROCK2, ROM1, ROR1, ROR2, RP2, RPGRIP1L, RPS3, RPSA, RRAD, RRAS, RRAS2, RRH, RRP12, RTKN2, RTN2, RTN4R, RTN4RL2, RYK, S100A13, S100A16, S100G, S1PR2, S1PR3, S1PR5, SAMD10, SAMD12, SAMD8, SCAMP5, SCARB1, SCARB2, SCHIP1, SCIMP, SCN1B, SCN3A, SCN9A, SCNN1A, SCNN1B, SCNN1D, SCNN1G, SCRIB, SDCBP, SDCBP2, SDE2, SELENOK, SEMA3B, SEMA3C, SEMA3E, SEMA3F, SEMA4A, SEMA4B, SEMA4C, SEMA4D, SEMA4F, SEMA4G, SEMA5A, SEMA5B, SEMA6C, SEMA7A, SEPHS1, SEPTIN2, SEPTIN6, SEPTIN7, SERINC1, SERINC3, SERINC5, SERPINB5, SEZ6, SFRP1, SGCB, SGCE, SGIP1, SGK1, SGMS1, SGMS2, SH2B1, SH2B2, SH3BGRL, SH3BGRL3, SH3BP1, SH3YL1, SHANK2, SHANK3, SHC1, SHC2, SHC3, SHISA8, SHROOM1, SHROOM2, SHROOM3, SIDT1, SIDT2, SIGIRR, SIGLEC10, SIGMAR1, SIPA1L3, SIRPA, SIRT2, SIT1, SKAP1, SKAP2, SLA2, SLAMF9, SLC10A1, SLC10A2, SLC10A7, SLC11A1, SLC11A2, SLC12A2, SLC12A4, SLC12A5, SLC12A6, SLC12A7, SLC12A9, SLC13A2, SLC13A4, SLC15A1, SLC16A1, SLC16A10, SLC16A11, SLC16A12, SLC16A13, SLC16A14, SLC16A2, SLC16A3, SLC16A5, SLC16A6, SLC16A7, SLC16A9, SLC17A1, SLC17A5, SLC17A7, SLC19A1, SLC19A2, SLC19A3, SLC1A1, SLC1A3, SLC1A4, SLC1A5, SLC20A1, SLC20A2, SLC22A15, SLC22A17, SLC22A5, SLC23A1, SLC23A2, SLC24A1, SLC24A4, SLC26A1, SLC26A11, SLC26A2, SLC26A4, SLC26A6, SLC26A9, SLC27A1, SLC27A2, SLC27A3, SLC27A4, SLC27A5, SLC27A6, SLC28A3, SLC29A1, SLC29A2, SLC29A3, SLC29A4, SLC2A1, SLC2A10, SLC2A11, SLC2A13, SLC2A2, SLC2A3, SLC2A4, SLC2A5, SLC2A8, SLC2A9, SLC30A1, SLC30A10, SLC30A2, SLC30A3, SLC30A4, SLC31A1, SLC34A2, SLC35G1, SLC35G2, SLC36A2, SLC38A1, SLC38A2, SLC38A3, SLC38A5, SLC38A6, SLC39A1, SLC39A10, SLC39A11, SLC39A14, SLC39A2, SLC39A3, SLC39A4, SLC39A5, SLC39A6, SLC39A8, SLC39A9, SLC3A1, SLC3A2, SLC40A1, SLC41A1, SLC41A2, SLC41A3, SLC43A1, SLC43A2, SLC43A3, SLC44A1, SLC44A2, SLC44A3, SLC44A4, SLC46A1, SLC46A2, SLC48A1, SLC4A11, SLC4A2, SLC4A3, SLC4A4, SLC4A5, SLC4A7, SLC50A1, SLC51A, SLC52A2, SLC52A3, SLC5A1, SLC5A10, SLC5A2, SLC5A5, SLC5A6, SLC5A8, SLC61A1, SLC68A1, SLC6A11, SLC6A17, SLC6A19, SLC6A20, SLC6A3, SLC6A4, SLC6A6, SLC6A8, SLC6A9, SLC75A1, SLC7A1, SLC7A11, SLC7A2, SLC7A4, SLC7A5, SLC7A6, SLC7A8, SLC7A9, SLC9A1, SLC9A2, SLC9A3, SLC9A6, SLC9A7, SLC9A8, SLC9B2, SLC9C1, SLCO2A1, SLCO2B1, SLCO4C1, SLCO5A1, SMAD3, SMAD7, SMAGP, SMIM1, SMO, SMPD1, SMPD2, SMPD3, SMPD4, SNAP23, SNAP25, SNAP29, SNAP47, SNAP91, SNCA, SNTA1, SNTB1, SNTB2, SNTG2, SNX11, SNX15, SNX18, SNX27, SNX33, SNX4, SNX5, SNX9, SOCS6, SOD1, SORBS2, SORT1, SOS1, SOS2, SOX11, SPART, SPATA13, SPEF1, SPG11, SPHK1, SPINT1, SPIRE1, SPIRE2, SPPL2A, SPPL2B, SPRED1, SPRED2, SPRED3, SPRY2, SPRY4, SPTA1, SPTAN1, SPTB, SPTBN1, SPTBN2, SPTBN4, SRA1, SRC, SRGAP2, SRI, SRPK1, SSH1, SSNA1, SSTR2, ST14, STAB1, STAC, STAC3, STAMBP, STAP2, STAT2, STAT3, STAU1, STAU2, STBD1, STEAP1, STEAP2, STEAP3, STEAP4, STIM1, STIM2, STK10, STK17A, STK26, STK39, STOM, STOML1, STOML2, STON1, STON2, STRN3, STX11, STX17, STX19, STX1A, STX1B, STX2, STX3, STX4, STX7, STXBP1, STXBP2, STXBP3, STXBP5, STYK1, SUCLG2, SULF1, SULF2, SUMO1, SURF2, SUSD2, SUSD3, SUSD4, SVIL, SWAP70, SYAP1, SYDE1, SYDE2, SYK, SYMPK, SYN2, SYNC, SYNE2, SYNGAP1, SYNM, SYNPO, SYT11, SYT12, SYT17, SYT4, SYT5, SYT9, SYTL1, SYTL2, SYTL3, SYTL4, TACC2, TACR1, TACR2, TAMALIN, TAX1BP3, TBC1D10B, TBC1D10C, TBC1D2, TBC1D24, TBC1D2B, TBC1D5, TBCD, TCAF1, TCAF2, TCIRG1, TDG, TDP1, TEC, TENT4B, TERT, TES, TESC, TF, TFPI, TFR2, TFRC, TGFBR1, TGFBR2, TGFBR3, TGM2, THBS1, THEM4, THY1, TIAM1, TICAM2, TIE1, TIRAP, TJAP1, TJP1, TJP2, TJP3, TLCD1, TLCD3A, TLN1, TLN2, TM4SF1, TM4SF5, TM7SF3, TMC4, TMC6, TMC7, TMC8, TMED1, TMED10, TMEM100, TMEM102, TMEM106A, TMEM106B, TMEM108, TMEM116, TMEM117, TMEM120A, TMEM126A, TMEM127, TMEM131L, TMEM132A, TMEM147, TMEM150A, TMEM150B, TMEM163, TMEM17, TMEM170B, TMEM182, TMEM184A, TMEM198, TMEM219, TMEM231, TMEM240, TMEM268, TMEM47, TMEM59, TMEM63A, TMEM63B, TMEM65, TMEM67, TMEM74, TMEM88, TMEM8B, TMEM97, TMEM98, TMPRSS2, TMPRSS7, TMUB1, TNFRSF11A, TNFRSF12A, TNFRSF18, TNFRSF1A, TNFRSF21, TNFRSF25, TNFRSF9, TNFSF15, TNFSF9, TNIK, TNK1, TNK2, TOPBP1, TP53, TPBG, TPBGL, TPRA1, TRABD2B, TRADD, TRAF1, TRAF2, TRAF3, TRAF4, TRAF5, TRAF6, TRAF7, TRAPPC14, TRAPPC4, TRIM23, TRIM36, TRIM4, TRIP10, TRIP6, TRPC1, TRPC4, TRPC5, TRPM4, TRPM6, TRPM7, TRPV1, TRPV2, TRPV3, TRPV4, TRPV5, TRPV6, TSC22D1, TSHZ3, TSPAN1, TSPAN12, TSPAN14, TSPAN15, TSPAN17, TSPAN2, TSPAN3, TSPAN33, TSPAN4, TSPAN5, TSPAN6, TSPAN9, TTC17, TTC7A, TTC7B, TTC8, TTLL12, TTLL5, TTYH1, TTYH2, TTYH3, TULP1, TULP3, TWF1, TYRO3, UAP1, UBA52, UBAP1, UBE2B, UBE2D3, UBL3, UBQLN1, UBQLN2, UCHL1, UNC13B, UNC5B, UNC93A, UPK1B, UPK2, UPK3B, USP12, USP14, USP4, USP6NL, UTP20, UTRN, VAMP1, VAMP2, VAMP5, VAMP7, VAMP8, VANGL1, VAPA, VAPB, VASN, VASP, VAV2, VAV3, VCL, VDAC1, VEPH1, VEZT, VIL1, VIM, VIPR1, VIPR2, VMP1, VPS28, VPS37B, VPS4A, VSIG1, VSTM5, WARS2, WASF1, WASF2, WDFY3, WDPCP, WDR1, WDR13, WDR6, WDR73, WHRN, WSB2, WWC1, WWOX, XKR8, XKRX, XPC, XPO6, XPR1, YAP1, YES1, YIPF1, YIPF3, YIPF4, YKT6, YRDC, YTHDC1, YWHAH, ZBTB33, ZBTB42, ZC4H2, ZDHHC2, ZDHHC20, ZDHHC21, ZDHHC4, ZDHHC5, ZFYVE19, ZFYVE27, ZNF397, ZNRF2, ZNRF3, ZYX

Column: FSB2-39-e70951-s009.xlsx-DS5_12-Unnamed_11
Genes (778): A2ML1, ABCB6, ABCC6, ACHE, ACP3, ACTG1, ADAM15, ADAM9, ADAMTS1, ADAMTS12, ADAMTS17, ADAMTS19, ADAMTS3, ADAMTS5, ADAMTS7, ADAMTS9, ADAMTSL1, ADAMTSL4, ADAMTSL5, ADGRE5, ADGRG1, ADGRL2, ADGRL3, ADISSP, ADM, ADPGK, ADPRH, AGA, AGGF1, AGO2, AGRN, AHNAK, AHSG, ALDOA, ALKAL2, ALPL, AMH, AMN, ANGPT2, ANGPTL2, ANGPTL4, ANKH, ANPEP, ANXA1, ANXA2, AP3B1, APLN, APOA1, APOA2, APOA4, APOB, APOC2, APOC3, APOC4, APOE, APOH, APOL3, APOLD1, APOM, APOO, APP, AREG, ARRDC1, ARRDC4, ARSK, ARTN, ASAH1, ASAP1, ASIP, ATRN, AZGP1, B2M, B3GAT1, BAG6, BDNF, BGLAP, BLOC1S5, BLOC1S6, BMP1, BMP2, BMP4, BMP6, BMP7, BMP8A, BPIFA1, BPIFB1, BTD, C1QBP, C1QTNF1, C1QTNF3, C1QTNF5, C1R, C1RL, C1S, C2, C3, C9, CA11, CA6, CALR, CALU, CASK, CASP6, CBLN3, CCBE1, CCDC126, CCDC3, CCDC80, CCL11, CCL17, CCL19, CCL20, CCL25, CCL26, CCL27, CCN1, CCN2, CCN3, CD109, CD14, CD44, CD46, CD47, CD63, CD74, CD9, CD99, CD99L2, CELA1, CELA3B, CEMIP, CES4A, CFB, CFD, CFP, CGA, CHAD, CHIA, CHID1, CHRD, CHRDL1, CHSY1, CILP2, CKB, CLCF1, CLEC11A, CLSTN1, CLU, CMTM8, CNPY4, CNTFR, COL11A2, COL12A1, COL14A1, COL18A1, COL1A1, COL1A2, COL23A1, COL27A1, COL4A1, COL4A2, COL4A5, COL5A1, COL6A2, COL8A2, COMP, COPA, CPA1, CPA4, CPAMD8, CPB1, CPD, CPE, CPM, CPQ, CPXM1, CREG1, CRELD2, CRH, CRIM1, CRIPTO, CRISP2, CRISPLD1, CRISPLD2, CRLF1, CRTAP, CRY2, CRYAB, CST3, CST6, CST7, CSTA, CTF1, CTSB, CTSC, CTSD, CTSF, CTSH, CTSK, CTSL, CTSO, CTSS, CTSV, CTSZ, CXCL16, CXCL8, CYB5D2, DAG1, DBP, DCN, DDT, DHRS11, DHRS13, DICER1, DIPK2A, DKK1, DKK3, DNAAF11, DNAAF2, DNAAF4, DNAJC9, DNASE1, DPCD, DPEP1, DPP4, DPYSL3, DRAXIN, ECM1, EDN1, EFEMP2, EFNA1, EGFL7, EGFL8, EGFLAM, ELFN2, EMID1, EMILIN1, EMILIN2, ENDOU, ENG, ENHO, ENPEP, ENPP1, ENPP2, ENPP3, ENTPD5, ENTPD6, EPPIN, ERAP1, ERAP2, ERBB3, EREG, ERFE, ERO1A, EXT2, F12, F2, F5, F7, F8, FABP5, FAM151B, FAM174C, FAM20A, FAM3A, FAM3C, FASLG, FAU, FBLN1, FBLN2, FBLN7, FBN1, FBN2, FCGRT, FETUB, FGA, FGB, FGF1, FGF10, FGF23, FGF9, FGG, FKBP1A, FKRP, FLRT3, FLT3LG, FN1, FNDC4, FNDC5, FOLR1, FRZB, FSHB, FST, FSTL1, FSTL3, FSTL4, FUCA2, FURIN, FZD10, FZD9, GALNT1, GARS1, GAS6, GAST, GATD1, GBA1, GDF11, GDF15, GDF6, GFOD2, GGH, GHR, GLA, GLB1, GLDN, GLIPR1, GLIPR2, GNAS, GNPTG, GNRH1, GP2, GPC1, GPHA2, GPI, GPLD1, GPRC5A, GPRC5B, GPRC5C, GPX3, GPX7, GRN, GRP, GSN, GUCA2A, GUSB, GZMB, H2BC11, HABP2, HAPLN1, HAS3, HBEGF, HDGF, HEXD, HFE, HGFAC, HHIP, HHIPL1, HMCN1, HMGB1, HMGB2, HNRNPA2B1, HPSE, HRG, HSD11B1L, HSP90AB1, HSPA4, HSPA8, HSPB6, HSPBP1, HSPG2, HTRA3, HYAL1, IDE, IFI30, IFI35, IGF2, IGFBP1, IGFBP2, IGFBP3, IGFBP4, IGFBP5, IGFBP6, IGFBP7, IGFL1, IHH, IL18, IL18BP, IL1RN, IL23A, IL27, IL33, IL34, IL36RN, IL4I1, IL6, IL6R, IMPG2, INHBA, INHBB, INHBE, INSL6, ITIH4, ITIH5, ITLN2, ITM2B, JAM3, JCHAIN, JHY, KATNIP, KCNMA1, KCP, KIF27, KIT, KITLG, KLK1, KLK6, KRT10, LAMA1, LAMA3, LAMA5, LAMB1, LAMB2, LAMC1, LAMC2, LAMP2, LCAT, LDLR, LGALS1, LGALS3, LGALS3BP, LGALS9, LGI1, LGMN, LGR4, LHB, LINGO1, LIPC, LIPG, LIPH, LMAN2, LNPEP, LOXL1, LOXL2, LOXL3, LOXL4, LRG1, LRIG1, LRIG2, LRP8, LRRC24, LRRC32, LRRC3B, LRRN1, LRRN2, LTB, LTBP1, LTBP3, LTBP4, LUM, LXN, MANF, MAPT, MASP2, MATN2, MATN3, MDK, MELTF, MERTK, METRNL, MFAP2, MFAP5, MFGE8, MGAT4A, MGAT5, MIF, MINPP1, MMP11, MMP13, MMP14, MMP15, MMP17, MMP2, MMP25, MMP9, MSMP, MST1, MTCL1, MTCL2, MTCL3, MUSTN1, MYDGF, NAGLU, NAMPT, NAPSA, NAXE, NBL1, NENF, NEU1, NGRN, NHERF1, NID1, NID2, NME7, NMI, NODAL, NOG, NPB, NPC1, NPC2, NPEPPS, NPNT, NPPB, NPPC, NPY, NRG2, NRTN, NSUN2, NTF4, NTN1, NTN3, NUCB1, NXPE3, NXPH3, NXPH4, OFD1, OLFML2A, OLFML2B, OLFML3, OLR1, ORM1, OTOL1, OVGP1, PAG1, PAM, PCOLCE, PCSK1N, PCSK6, PCYOX1, PCYOX1L, PDCD6IP, PDGFA, PDGFB, PDGFRL, PDIA3, PDIA4, PECAM1, PGF, PGK1, PGRMC1, PHOSPHO1, PIK3IP1, PINLYP, PKD2, PKDCC, PLA2G10, PLA2G12B, PLA2G15, PLA2G6, PLA2G7, PLA2R1, PLAA, PLAT, PLAU, PLBD1, PLBD2, PLOD1, PLOD2, PLOD3, PLTP, PM20D1, PMEL, PODN, POMC, PON2, PPIA, PPT1, PPT2, PRADC1, PRELP, PRG4, PROC, PROCR, PROM1, PROS1, PROZ, PRRG1, PRRG2, PRRG4, PRSS12, PRSS22, PRSS23, PRSS33, PRSS35, PRSS36, PRSS53, PRXL2A, PSAP, PTGDS, PTGFR, PTGIS, PTN, PXDN, PYCARD, PYY, QPCT, QSOX1, QSOX2, R3HDML, RAB11A, RAB5B, RAET1G, RAP1GDS1, RAP2B, RARRES1, RARRES2, RBMX, RBP4, REG3G, RLF, RNASE1, RNASE10, RNASE13, RNASE4, RNASE6, RNASET2, RNH1, RNLS, RNPEP, RSPO3, RTN4RL2, S100A13, S100A14, S100A16, S100A4, S100B, SBSN, SBSPON, SCGB1A1, SCNN1A, SCUBE3, SDC1, SDF2, SELENOP, SELENOS, SEMA3C, SEMA3E, SEMA4D, SERPINA1, SERPINA5, SERPINB1, SERPINB5, SERPINB6, SERPINB8, SERPINB9, SERPINC1, SERPINE1, SERPINE2, SERPINE3, SERPINF2, SERPING1, SERPINH1, SERPINI1, SF3A2, SFN, SFRP1, SFTPC, SLC26A4, SLC2A4, SLC30A3, SLC9A3, SLIT3, SMIM20, SMOC1, SMOC2, SMPD1, SMPD3, SMPDL3A, SMS, SNAPIN, SNCA, SNX18, SORD, SOST, SPAG6, SPARC, SPATA20, SPATA6, SPINK4, SPINT3, SPOCK2, SPON1, SPP1, SPX, SRI, ST14, ST3GAL1, ST3GAL2, STC1, STC2, STK36, STX2, SULF1, SULF2, SUSD2, SVBP, TAC3, TACSTD2, TAFA3, TBC1D15, TCN2, TCTN1, TF, TFPI, TFPI2, TFRC, TGFB1, TGFB2, TGFB3, TGFBI, TGFBR3, TGM2, THBS1, THBS2, THEM6, THSD4, TIMP2, TIMP3, TIMP4, TINAG, TINAGL1, TMEFF1, TMEM98, TMSB4X, TMX1, TNFRSF1A, TNFSF12, TNFSF13, TNFSF15, TNXB, TOR2A, TPT1, TRIL, TSKU, TUB, TUFT1, TULP1, TULP2, TULP3, TWSG1, TXN, UTP11, UTS2, VANGL1, VASH1, VASN, VCAN, VEGFA, VEGFB, VGF, VLDLR, VWA1, VWA2, VWA7, VWCE, VWF, WFDC1, WFDC2, WFDC3, WIF1, WNT10A, WNT10B, WNT11, WNT16, WNT2B, WNT3A, WNT4, WNT5A, WNT5B, WNT6, WNT7A, WNT7B, WNT9A, WWP2, XPNPEP2, XYLT1, XYLT2, YBX1, ZBED3
